Source: Rummagene, which extracts columns of genes from supplementary tables. Genes are given as human symbols even where the study used another organism, and not in the table's order.

Genes (153): JUNB, MEF2A, OSM, LILRA2, MYD88, UPP1, PPARG, MYBPC3, FPR1, SULT1B1, F5, HMGB2, HCK, LCN2, GAS6, GADD45A, FGR, ALOX5AP, TRIM9, IDI1, CSF3R, GADD45G, C5AR2, MARCKS, ADCY3, ACSL1, MGLL, S100A6, STAC, AGO4, FLOT2, GKN1, MS4A4A, SPARC, THBD, IL1R2, NFKBIZ, KIAA0930, TF, TFF3, SAT1, SERPINB2, BCL2A1, TMEM144, GPR141, ABHD5, LYPLA1, CEACAM1, UBTD1, MGST1, ADM, F13A1, TIMP2, ECE1, TLR2, CYP1B1, OLR1, HGF, NBEAL2, VASP, MAFF, MPO, CASP1, CD55, S100A11, MAPK14, SLPI, IL1R1, SLC2A3, KCNH3, IL10, HP, RNASE1, SELP, KBTBD7, EIF4E3, DUSP1, MYLK, PFKFB3, G0S2, NUMB, ANGPTL3, ALPL, NR1I2, RALB, NEDD4, CD177, C1RL, ASPH, TLR4, IL4R, ABCA1, FAR2, FTH1, CLEC5A, FOLR3, GP6, ORM1, TNFSF10, IL1RN, ADGRG3, NFIL3, ANKRD35, TGFA, IFNGR2, MCTP1, TUBA1A, TYMP, CEBPB, ITGAM, LDHA, TRPM6, DRAM1, CMTM4, CMTM5, ABCC2, IGF1R, TIPE3, POR, HSPA1A, SERPINB1, FRAT2, CREB5, TNFAIP6, SOCS3, CD151, PFKFB4, ANXA3, MMP9, IER3, F2RL1, FCGR2A, PRKCD, KLHL2, PPM1N, SAMSN1, JAK2, LILRA5, SOD2, GPAT3, GCA, FCER1G, PYGL, FPR2, PDGFC, TIMP1, PICALM, FNDC3B, SCN2B, OLFM4, GNS, IL1B, CEACAM6
Column: peerj-09-11169-s002.docx-0-Up
Caption: in the CTD, including 413 DEGs (308 upregulated and 105 downregulated genes; Fig. 1I; **Table S1**)  The list of the shared terms between the differentially expressed genes and the Kawasaki disease-related genes in the Comparative Toxicogenomics Database  Click here for additional data file

Genes (154): SMPDL3A, C5AR1, SEL1L, AQP9, ITGA2B, VSIG10, IMPDH1, ASAP1, PLOD2, PSTPIP2, ITGAX, TLR1, PGM2, TLR5, SLC40A1, TREM1, BCL6, ACVRL1, CCR1, ARRDC4, ACOX1, PLPP2, DUSP3, BAMBI, CDC42EP3, GRB10, ARRB2, SAA1, RNF24, HPGD, SLC2A14, LRPAP1, UBE2C, APMAP, ETS2, NOD2, ANPEP, ABCA13, TSPAN2, RHOBTB1, MXD1, NEDD1, KCNE3, LONRF3, ITGB3, PARP9, MANSC1, LRRN1, COL7A1, RP2, GALNT14, FLOT1, ARHGAP26, GNG10, SGTB, TLR8, TCF7L2, B3GNT5, TNNI2, ALPK1, ITGB5, BBS9, HRH2, HHEX, SERPINA1, MSRB3, SMOX, GSN, ELANE, PILRA, HOXA9, COL17A1, FBXL5, BEX1, NBN, CYYR1, IGF2BP3, VLDLR, EGF, RALGAPA2, NUP214, GPCPD1, NABP1, SIRPA, BRI3, CA4, RETN, APBB2, SUCNR1, TSPO, RAB31, HSPA6, BASP1, SH3GLB1, CALD1, CSTA, GK, PEAR1, ARG1, ADAM9, BAZ1A, PITX2, TSHZ3, SBNO2, ANKRD22, FRAT1, INTU, CAV2, CCPG1, GYG1, PTAFR, WSB1, RAB24, RAP1GAP, TXN, ST6GALNAC3, APH1B, LRG1, PGD, STOM, SCN9A, GNG5, BCAT1, CEP19, KCNJ15, TP53I3, RAB20, NCF2, BCL3, PIM3, CDK5RAP2, SV2A, PROK2, NQO2, NARF, DSE, MYL9, SIPA1L2, ATP9A, MGAM, ENTPD7, PDLIM7, SLC1A3, IL1RAP, NAMPT, CYB5R4, STX3, ADORA2B, ATF6, TCN2, TRIB1, CPD, SYTL4, HDAC4
Column: peerj-09-11169-s002.docx-0-Up_1

Genes (106): ST6GAL1, CD3D, ACOT1, LARGE1, ZNF91, MAN1C1, SIGIRR, GPM6B, CD27, EOMES, ALDH1A1, DUSP14, DBP, PRSS23, PLCG1, BCL9L, CD6, FEZ1, CD4, IL32, IFFO2, PPIA, NT5DC1, DGCR6, ECI2, ITLN1, ADK, FBLN7, CXCR6, EPHA4, GIMAP5, ID3, CAMK2D, CAMK2N1, TNFRSF25, FCER1A, SH2D3A, SYTL2, LEF1, NELL2, PTCH1, GSTM3, CXCR3, IL2RB, EPHX2, NRCAM, LCK, POLR3H, HKDC1, TMEM204, HOOK1, CD5, CAMK4, CYP2S1, PLA2G7, SBK1, ABCB1, CAPN5, LY9, PDE9A, KLRC2, ADGRL1, LRRN3, CD86, MMP28, TC2N, EPHA1, RORC, PASK, CACNA1I, ZNF683, MAL, CTSW, NR3C2, KLRB1, ZAP70, TNFRSF21, IL23A, ABLIM1, CCR4, RORA, SPRY2, CXCL8, NCALD, STAT4, GATA3, OCIAD2, ASB13, TCF7, NDRG2, NBL1, LGALS2, CMKLR1, EBAG9, HPCAL4, CARNS1, IL7R, KAT6B, CD40LG, SPOCK2, GSTM1, LMF1, GNLY, AXIN2, PTPRM, CD8A
Column: peerj-09-11169-s002.docx-0-Down

Paper: PMC8123229
